Paper: PMC6713158
Source: Rummagene, which extracts columns of genes from supplementary tables. Genes are given as human symbols even where the study used another organism, and not in the table's order.

Column: fonc-09-00776.nxml--Gene
Caption: was used as an internal control (16). The sequences of qRT-PCR primers as follow **Table 1**  Sequences of gene-specific primers used for RT-PCRLINC00957ABCA1ABCG2ABCC1ABCC2GAPDH
Genes (5): ABCA1, ABCC1, ABCC2, ABCG2, GAPDH
